Paper: PMC12830890
Source: Rummagene, which extracts columns of genes from supplementary tables. Genes are given as human symbols even where the study used another organism, and not in the table's order.

Column: 41420_2025_2899_MOESM3_ESM.xlsx-Sheet1-Differentially_Expressed_Genes_in_SW480
Genes (284): ARC, SEC31B, ARSJ, CD37, PCDHGA5, DZANK1, FSIP1, ZNF628, SLC2A11, GOLGA6L4, IQGAP2, BSN, FOS, PRDM1, MT1X, S100A11, TDRD6, NT5M, ANKRD36, VPS13A, ZNF234, RIT1, CACNG8, KIAA0408, SLC16A10, C1QTNF6, GOLGA8Q, PPP1R2B, VSIG10L2, GP1BA, PIDD1, ARMC3, STAT5B, PCDHGC3, PCDHGB6, SMC1B, NCAM1, ZCCHC12, NBEA, ERV3-1, SPEF2, HSPA6, TARBP1, AASS, ZMAT1, GABBR1, NACA2, PCDHGB4, RFESD, SEMA6A, ZNF177, BCAM, SLC4A8, SLC6A16, KLRK1, TNS3, IL18, ANKRD1, ZNF502, DYNC2H1, PCDHGA7, LRRC37A2, PCDHGA6, CCDC191, L3MBTL1, ALOXE3, WNT2B, MAP1A, NEK10, ANK3, AKR1B10, NFAT5, REEP1, PGAP3, PRSS22, GOLGA8R, CATSPER2, PLCB1, PABPC1L, MAP3K15, COL4A6, ROR1, LAMB3, BTBD8, ANKRD36C, LONRF2, ARID5B, MT2A, KLRC4-KLRK1, CFAP44, COL4A5, XDH, TRDMT1, FSD2, PTBP2, CDA, PCDHGA12, SAPCD1, TXNDC16, IQCH, SERPINE1, RHOD, GOLGA8K, SPMIP4, STAG3, TXK, ISG20, SLC35E3, PLA2G4C, MARCHF1, MMP1, NPIPB11, ANKRD20A1, PCDHGC5, GOLGA8O, GRIN2B, PIANP, MMP10, ICAM3, HCN3, DCAF4L1, PCDHGB3, EGR1, GARNL3, PPFIA4, C15orf61, NPIPB13, ECM1, PLXNC1, ALDH1L2, SYNE2, TRIM66, P2RY2, MAN1C1, SPEF1, BCO2, SLC38A6, DMXL2, C14orf132, ZNF117, BRWD3, EPN3, CLDND2, THAP9, PCDHGC4, SETSIP, TRPV1, INHBA, AKAP5, TET1, FRS3, OR51I2, CYP46A1, NKTR, ZC3H12B, NAIP, SMAD6, PVRIG, EDNRA, CD68, IQCF1, MT1B, RP1L1, EDARADD, TTC21A, MACC1, TSSK4, ALPK3, FAM227A, LRRC56, SCN8A, KRT16, TPH1, MCOLN3, NPIPB3, ACCS, KLF12, CXCL8, MSS51, PCDHGA9, ANKRD36B, KIAA0319, TBXAS1, SLC1A3, ONECUT1, NRG4, DNAJC27, C19orf33, ENO4, ROBO1, KRT81, SLC13A4, DUSP5, LAMC2, FAM78B, LRP2BP, PCDHGA1, CARD14, CLU, FRMPD3, S100A16, MYH16, ANO9, PCDHGB5, PCDHGA3, YIF1B, PCDHGB1, CRYGS, CHAC1, GBP5, CNTNAP3, CNTNAP2, GPR135, CSRNP1, MGAT5B, SULT1C2, LOC128092252, PCDHGA4, ALG10B, ENPP1, GOLGA6L9, DDX60, LEMD1, SGPP2, KANTR, SESN3, RNF207, FAM25A, KRT14, FOSB, MT1F, SPDYE5, CACNB2, S100A3, AADAC, FGF1, LCP1, CCN2, SBSN, MEGF9, PCDHGA8, C5orf63, TCN1, SYDE2, FKBP11, SLC30A1, SDCBP2, CCDC146, LTB4R, CCDC7, VWDE, HMOX1, KCNIP2, IQCN, LYG1, NCR3LG1, KRT6A, PCDHGA2, CEP152, BACH2, AGAP9, SPACA6, MAML2, SCN9A, TMEM170B, CEMIP, DPYSL4, RGS6, KRT86, MT1E, CACNA1D, H2BC15, LRRCC1, CARF, STAT4, CHAD, TMEM265, SYNM, CCDC148, CAPN3, MN1, TAS2R4, CRPPA, ZFAND2A

Column: 41420_2025_2899_MOESM3_ESM.xlsx-Sheet2-Differentially_Expressed_Genes_in_RKO
Genes (2054): CFP, SGMS2, EXD2, HSDL1, CCDC73, HES1, OTUD4, DLC1, ACTR5, UBALD2, STIP1, NAA25, TCAIM, MKNK2, ZNF222, RANBP2, H4C8, LRP5, KIF15, H3C15, HCN3, ARC, RGPD2, XPR1, PCMTD2, OXCT2, PCYOX1, SLC16A7, SLC3A1, FAM120C, GARNL3, GDA, LNPEP, TUBB3, UBXN2B, SKIL, LRATD2, PLEKHA1, ANKRD50, USP24, UBA7, PHF14, RSRP1, BAIAP2, EFR3A, HMX3, CYP4F11, EIF2AK4, ZMYND11, CEP152, ZFPL1, PILRA, CENATAC, SMC2, ZNF394, ITPR2, PITPNM3, PTGER3, POLR1A, PWWP2B, ARHGAP33, IRX5, GOPC, TRAM2, EHMT1, EFCAB5, EFHC1, KLF4, CTAGE6, GPRASP1, SGK1, PM20D2, SRGAP3, UBE2C, AP3B2, CHD9, RAI14, IFNAR1, SCAMP1, SNCAIP, RGS22, UPF2, LCOR, RSRC2, CP, SERTAD1, TMEM106B, FAM222A, MIGA1, BAG3, GGTA1, DSG2, CCDC102A, PIK3C2B, AKT3, LCA5L, DOLK, LACC1, RESF1, BAZ1A, FAT1, BPHL, CACNA1D, ADAR, ZNF214, ZMYM4, TRIB1, HSPA4, CIT, DCUN1D3, BAZ2B, CD2AP, CKAP2L, MXD1, NAPEPLD, CUL4B, DUSP1, SERPINE2, MT-ND1, SNX13, WHRN, BUB1B, CCDC13, CPD, PHKA1, TIGD2, FEM1A, KNTC1, TOGARAM1, ZNF507, COA7, IPO9, SESN3, BRD3, NHLRC3, KLHL36, PROX1, APTX, AQP3, P4HA2, GDF15, STXBP2, PDE11A, FMR1, ASTN2, TRIM45, SLC25A25, POLK, ANKRD42, ANKRD27, KITLG, PLEK, EID3, PEX6, UBR2, STAC3, SLC10A5, NME9, FZD7, ZNF79, MARS2, GRAMD4, PTGFRN, MYOM1, APC, PKN2, GAS6, H2AC19, RYR1, SNAPC3, LMLN, IFITM10, HEXIM1, WDR91, CAMSAP2, ANKRD45, ZNF233, SIRT5, MSANTD2, FAM120A, PARD6B, CRMP1, LSMEM1, CDC42EP4, FBXO10, BANP, ALMS1, PDPK1, SMC6, DEDD2, PCNX4, ROCK1, CHORDC1, SIAH2, XRCC2, CMTR2, DIAPH3, HEY1, DNAH1, CCDC88C, KAT6B, EML4, PRMT8, MYO6, UBE4B, AGMAT, WDR53, ZNF892, ATF3, NUDT16L1, ATP7B, ZNF703, SBF2, CEP290, ZNF296, UBA6, CNBD2, CORO2A, KCTD11, BTG1, NXPE3, BRCC3, ZNF827, PIP5K1C, XPO7, HIPK2, WDTC1, EFNA4, ZBTB32, DUSP4, KIAA1549L, ABCA5, ZNF549, NUDT17, EGR2, RGPD3, ITGAL, GRK3, BBS7, ZNF132, SELENOK, GPN1, IRAK1BP1, GALNT6, SPATA32, ADPRHL1, ZNF701, FZD8, MAP3K4, RGS2, RNF213, TMEM131L, NUTM2E, PDIK1L, CPEB4, CASP8AP2, H2AC11, DNAJA4, GEMIN5, ACSS1, ASPM, CLSPN, TMOD2, TMEM31, EEA1, ETS2, OMA1, HMOX1, EIF5, OXTR, OSR2, DKK3, TUFT1, MYCL, BCL2L15, SAMTOR, PPP1R13L, CSTF1, NES, ZNF37A, MYH7B, ZNF555, PCDHB8, SPHK2, ZBTB33, ACSF3, CHST14, PDF, TRDMT1, PRSS22, SDC3, BIVM, PHKB, CHIC2, AHNAK, FGF1, COL13A1, C2CD5, ZNF25, CACFD1, CYB5R5, ERCC6L2, ZNF704, SMARCAL1, RNASEL, TSPYL2, APOE, GOLGA8J, HECTD1, PIGN, TTC13, RHBDL3, VPS13C, PARP14, TMEM63A, ZNF57, PJVK, ABLIM1, RBM43, NANP, CC2D2A, GUCA1B, KIF3A, MT1M, U2SURP, SLC2A10, SPAG17, CELSR2, KLHL22, CASP2, DOCK1, IRX2, NFKBIB, PBRM1, GADD45B, FRAT2, ASF1B, CEP78, BIK, FOSL2, TAGLN2, SRPK1, MRC1, PLVAP, ATF7IP2, HOMER2, ZNF429, ACACA, MGA, KLF5, IL23A, KCNAB1, CHD7, POLR1C, ARID3B, ANGEL1, RPGRIP1L, AP3M2, CEBPG, OPA3, OPHN1, MGAT5, FAM53C, ZNF844, XXYLT1, ARRDC3, NUTM2B, FRS2, SLC35B4, HYAL2, WDR35, DDX20, UACA, NRAP, PPRC1, EXOC6B, USP32, ICOSLG, ARHGEF33, STX11, MEGF9, ZMYND8, GIPR, SESN2, DUSP8, SLC2A9, RORA, LRP11, CEP83, HR, SMARCAD1, MMS22L, THAP9, ZNF638, BTN3A3, CD46, DNAJB4, SPTBN1, RFPL4A, NOTCH2, HAUS6, TRIM73, TMEM198, TNFRSF10D, METRNL, LMO4, TAOK1, CATSPERG, SMIM14, NCAPD3, MED14, KRIT1, CCAR1, ZNF525, MDN1, CRYM, DUSP10, HSPB3, PIM1, CD163, H2AC25, PATJ, FBXL2, ARMCX4, RASGRP1, PRG4, TBL1XR1, BMP8B, ADGRA2, JUNB, AGTPBP1, PTPN4, SMIM29, ATF7IP, DUSP2, TPH1, CBX4, HIKESHI, MAP7D2, RASL11A, RFLNA, MTUS2, ZC3H11B, NBEAL2, ZNF639, CHCHD7, SGPP2, SLC5A5, OAS3, TMEM217B, ASAH2B, TARBP1, H4C3, SPOCK2, FOXN3, ABCA3, ASB1, INTS5, RSF1, SLC43A3, RDH13, PPARGC1B, ATF4, SLC3A2, JUN, CCDC121, ACE, FAM169A, IRF2, CSKMT, NUP210, B3GALT6, MMP24OS, AASDHPPT, LRRC3, YTHDC2, CAD, TMEM217, AMMECR1, ATP11A, ZSCAN31, PPP1R15A, BTK, FGF9, JRK, F3, MYCBPAP, FJX1, PPIP5K2, FMNL2, USP28, VIPAS39, TRIP13, ADD3, ZDHHC21, PHLDB2, ERRFI1, LUZP1, SLC46A3, ST8SIA5, PRDM2, POGLUT3, F8, USP34, CD14, ZSCAN30, MYB, ARHGAP29, TXNDC16, BOLA1, KCNMB3, C2CD2, ITPRIP, SMURF2, SP6, LRFN3, MMP10, H2BC11, FAM81A, MEX3B, KIAA0319L, CNOT1, SPTBN5, CCDC117, SLC12A9, AGO1, DIPK1B, HEATR1, TRERF1, ACTRT3, ZNF770, PLCE1, DLL4, UBIAD1, GABARAPL1, OSER1, DHRS12, USP13, GPATCH2, HCLS1, CTH, SUPT16H, CNOT6, OSGIN1, CEP135, NDRG1, PMS1, DLG1, TLR6, GSPT2, PECAM1, SENP6, PCM1, SRL, MT-ATP8, CEMIP, SDR39U1, FBXO32, SMC3, GPD2, HBEGF, ARHGAP35, CASP7, CASP8, PRRG2, PLEKHO2, MTCH1, CCDC9, SLC6A13, ZNF75A, CBX2, UHMK1, ZNF267, IGSF9B, EXOC4, MTCL1, CLDND2, KLHL5, SDC4, CNGA1, HOXA13, KLF10, RAD50, LHFPL5, MAFA, CPEB3, GMCL1, SPACA6, NFIL3, UBASH3B, SPATA1, SAMD5, MBNL1, MSRB3, VIL1, ZNF664, LPCAT4, ZNF808, IFRD1, PRRG1, SLC4A8, CDKN2B, POU2F2, RNF122, AURKC, HSD11B2, ARHGAP11A-SCG5, ANKRD26, HECTD4, ARAP2, IL3RA, ZBTB46, LOC128092252, MRPL18, DOCK9, RSPH4A, SKA3, CDK12, TRMT11, EIF4G3, IER3, MEF2B, IFIT2, ZNF475, PIGM, ZFHX3, MIS18BP1, FYCO1, WDR11, NFIB, NPIPB6, LRIG2, ZFP36, CTSK, LRP2BP, BCL2L11, LMTK1, C1GALT1, HERPUD1, BCL9, CCNO, RBM15B, ZSCAN21, SLMAP, CRISPLD2, CNPY4, RNF152, NTN1, ALKAL2, AZI2, TOP2B, SMC4, HEATR3, ZSCAN10, GNPTAB, NBPF8, VPS13A, LPP, H2AC17, H2AC21, URB1, MED1, ADAMTS9, NUP160, MKI67, SAMD9, HOXA5, RASAL2, PDP2, ETAA1, ADGRF3, OLFML2B, GOLGA8B, ADGRA3, PNLDC1, TEX14, NEMF, TRIM56, YPEL2, PGPEP1, TRAF1, NFASC, NACC2, ASH1L, WDR31, TEAD1, EGR1, WASHC4, INTU, TBX3, FASTKD2, CREB1, DCDC1, REV3L, PARM1, CSRNP1, ZNF33A, NPIPB2, CCDC181, FBXO22, MED26, USP30, ZC3HAV1L, CPS1, CEMIP2, PTPN6, CTAGE8, MMP3, GRAP, DSP, ZNF564, LEKR1, SYNPO2, MNS1, CCND1, FOXRED2, BIRC6, CRACDL, CILP, METAP1D, ZMYM1, ZNF512, MLH3, AKAP17A, NT5C1B-RDH14, TBCEL, SUZ12, JAG2, ZNF605, H4C14, P3H4, PIK3R3, ABCC2, G0S2, RB1, SPATA6, VAMP8, GPR146, RFTN2, DIPK1A, ZMAT1, PIP5KL1, PDK3, TRPV3, PFKFB3, EHBP1, PLCG2, NRM, BRF2, HSPA1A, THBS1, PTCD2, KCNB1, FUT8, PER1, KIF5B, MEX3A, SMAD5, PARP4, ZNF578, UTP20, MC1R, TFB1M, CITED2, SAXO4, TMEM177, UGDH, ITPRIPL2, TENT5A, MYO9B, GSKIP, BTBD8, GPER1, ZC3H12A, IER5, ZNF462, SERPINB8, ENO4, CCDC194, PRX, CYP39A1, ARK2N, SELPLG, LRRC69, WNK4, GADD45A, CA12, MATCAP2, ZNF248, TRIM55, RYBP, PUM2, CROT, ADAMTS17, LSR, PLS1, TRAPPC3L, CHRNA3, MYH15, PRP4K, MRTFB, ATP13A3, IRS2, GOLGA6A, AVL9, ENOX2, LTB4R, RFXAP, TRAPPC11, LMBR1, LMO7, CBX6, THOC2, SV2A, CCDC93, MARS1, GOLIM4, FIG4, KLF6, SRFBP1, C2orf92, KLHL8, ABTB3, ZNF33B, ZGRF1, TMEM245, ESCO1, PODXL, PKD1L3, RND3, RASA1, ERO1B, FRAS1, MSI2, MT-CO3, NCOA1, HSDL2, C8orf89, GEN1, LRRC40, SEPTIN4, CFAP126, SMIM24, RELT, SHPRH, PFAS, HIBCH, CNTRL, LTN1, NXF1, RBM26, IGF2, ZBED4, MIOS, PRMT2IP, ATP2B4, SBNO1, LRRC58, TRIM65, FOS, DNAJB1, HERC1, SERPINF1, IDNK, CDC42BPA, URB2, ING1, NCR3LG1, MOB4, TGFBRAP1, BCL6, DNALI1, ERAP2, ZNF474, PLPP6, WDR36, SOD1, GOLM2, TRAF2, ABCD3, ARHGEF12, WWC2, PKD2, UBE2B, CYP3A5, FBXL4, ENTPD1, TMEM181, CEBPA, HMSD, XBP1, DDX60L, MICALL2, PTAR1, CCDC171, PARD6A, ACRBP, GEMIN8, PTPRF, PCYOX1L, KIF11, USP37, ENDOD1, TEX9, CCDC191, CDC14B, TTLL7, RBPJ, MT-ATP6, TTLL11, B4GALT6, TAS2R4, BRCA1, NAA15, PAN2, TRIM59, MORF4L2, TYW2, ADCY6, OGT, MTR, CACYBP, CHRNA7, NKTR, APOBR, GTF2I, CDC42EP3, SPAG4, EFCAB7, STX1B, KBTBD8, TUBB2B, CCDC30, EEF2K, DHX33, ZNF518A, THNSL1, WDR7, RNF133, B3GALNT1, YEATS2, XK, BRWD1, LRRIQ3, CREB5, GPR135, EDEM3, ATG101, DBP, CLK1, SRRM2, CUL1, CASP10, TULP2, FAM171A1, PDGFA, SMOX, PPM1D, CCDC144A, VMA21, TG, NSD1, MET, DDX60, POLA1, KRABD2, TRIM66, RICTOR, MYC, DPY19L4, CDKL3, ZNF284, MFGE8, IER5L, ANKAR, LOC128092253, JUND, PEX12, CEP162, FAM78A, GCN1, DHRS2, VASN, FERMT1, RNF148, ARID2, PRKD3, ZNF611, INTS3, CFAP57, CEBPD, LOC128071544, SPINDOC, CDC42BPB, EGFR, SPIN4, GOT1, DST, SPG11, ANKRD28, STARD6, FOXK1, UTP14C, PANK4, TBC1D16, FAM53A, CFAP44, LONRF1, HS3ST3B1, HIP1, DNAH6, ABHD3, TUBGCP5, RHOBTB3, NPHS1, KRTAP5-2, ZNF397, KNOP1, PGBD4, C1QL3, ERMARD, KLHL15, CTNND1, GOLGA8A, CCR10, LSS, HVCN1, SCUBE2, TBCD, APOL6, FRYL, FXR1, MRPS30, DDI2, SUGT1, LAMC2, GIGYF2, GCNA, GDPD1, ALKBH8, TTC3, PIGV, TCP10L, LYRM7, PCDHA3, DIS3L, ALOXE3, AGGF1, SNAI1, ALG10, HACD2, MBTPS2, PPP1R9A, FOXD4, HSPB1, SCNN1A, DBT, LTBP2, PIM3, TMC5, MANEA, SGO2, SQOR, WDR33, KCTD6, PGGT1B, NAIF1, RHOB, ABR, SSX2IP, CHM, DIXDC1, NBPF14, TAPBPL, ZYG11B, SAMD12, CCDC163, ZNF18, EGR3, EAF2, SNIP1, ARHGAP11A, ZNF483, ANO6, ATP8B4, SMIM38, TLDC2, OTUD5, GPHRB, CENPB, GSTT2, RASSF5, BTN3A2, IGSF3, PAG1, ZNF799, BNC2, SLC45A4, PDE3B, DHCR7, CLU, MBNL3, SLC9A1, ZNF763, PPP1R9B, EXO1, DLX2, SETD1B, ATRX, LRRCC1, SULT1A4, DDX17, SIPA1, CCM2, MUC12, DCAF16, CKAP5, SOCS1, EPB41, KBTBD6, FASTKD1, LRRC20, ZNF883, HSPH1, TYW1B, HBP1, BPGM, IL5, H3C12, DDR2, HPS3, SAT1, IL16, PTBP2, OTUB2, TNNC2, LBR, NOC3L, TAF4, TNXB, ITGAM, ARID3C, DLG2, MAP6D1, TRRAP, IL4I1, MED18, RAPGEF5, FSTL3, FRMD3, STXBP4, SMAD3, ANK1, POLH, OTUD1, MYO1A, MAP3K8, ZNF408, CASS4, FAM111A, SLC22A23, H1-0, LMOD1, ZNF442, RNF19B, FAM43A, VPS35L, INSR, IL17RD, FPGT, CRKL, ZNF20, H2BC15, POGLUT1, LAMA1, JMJD6, FEM1B, BMI1, MLLT3, SIK2, HSPA6, TNS1, DENND3, CASD1, EPAS1, CCDC88A, MYCBP2, ZNF547, GOLGA6C, C2orf15, SERAC1, AFDN, REST, TUG1, ATG2B, DOCK5, CAND1, TMEM140, ECT2, PLCL2, SYT15B, DENND2A, VEGFA, GKAP1, NUDT12, LIMD1, UBB, RFC1, NTSR1, HPS6, PDE5A, N4BP1, ZBTB14, LOC102724428, SLC35A3, GALNT7, UBN2, GOLGA6B, IRAK2, PCSK5, MAP2, NEK1, UCP3, SATL1, MPV17L2, CHRFAM7A, CD160, LRRC8D, GIPC2, ATP11C, CLEC16A, PPP1R12B, CDC25C, ATM, IGF2BP3, PLCB4, CNNM4, ZNF217, RBM41, H3C10, ZNF253, USP25, WDHD1, ATP10D, DNHD1, ISL1, PELI1, MSX1, SPRY4, NHLH1, DYNC2H1, LAMC1, MAP3K14, GCLM, KIF4A, SCRN1, FLVCR1, GOLGA8H, RAB3B, TP53INP2, NPIPA2, FBXO24, VAV1, GEM, MYEOV, HELZ, CARD6, SEPTIN3, TOP2A, PKP2, MTMR11, RBL2, CDKL5, NLRP14, HTT, TBPL1, BTG2, ABCG2, CDHR1, MAN1A2, CTAGE4, TIGD5, GJC1, ELAPOR1, CFAP251, ZNF669, SEPTIN11, H4C5, TLK1, DHTKD1, ATP6V1E2, KLF13, EGFL8, IGFBP7, TRABD2A, NHLRC2, TMEM168, TOB1, TEKT3, SMC1A, GUCY2C, ERICH3, CHAC1, GPR63, EXPH5, PARP9, PPIP5K1, MMP1, SLC17A8, ID1, ZNF622, MYO5C, ZNF878, ZDBF2, SYNE1, DDX10, CENPE, ELOVL6, LOX, C1QTNF1, LOC128031837, FAM20B, ID2, CDKN1A, MIDN, RXRA, PRDM1, ZNF436, TRIM26, CBR3, SORBS1, PACS2, LPXN, SPEN, TSC22D3, PTGR3, PDS5A, PRDM6, ATAD5, ACER2, HERC2, ZNF627, CD274, TNFRSF12A, AKAP1, SRCAP, TMEM185A, AHSA1, ADAM10, IFIT5, IL11, FBXO3, H2AC18, SP2, EVA1C, ZNF433, ERMP1, ZFP90, TMEM102, TBC1D14, ZNF672, PDZK1, ST3GAL5, BAMBI, ZNF92, HSPE1-MOB4, DNAJC16, SDCBP2, PRDM8, CCDC81, ZNF513, WDR3, LDAH, SLC7A7, HSD17B7, GTF2B, SELENOW, ZNF34, PPP2CB, YJEFN3, CEP350, TTLL1, PRKDC, CARNS1, C21orf91, H3C2, MAP6, BSN, ABTB2, BMP4, CCDC80, RIMKLA, UBE2D1, ZNF124, CHML, BDP1, PTPRJ, NLN, RALGAPA2, BCL2L1, TTK, SETD2, IARS2, MT1F, GNB3, DYNLT2B, KCTD4, ANKRD36, ICAM2, MAP1A, TXNL4B, SCART1, CERT1, ZNF44, ZNF678, MPHOSPH8, MBOAT7, CD70, TLN2, ZNF557, PRMT9, TOPBP1, CARS1, SLC9A2, MACF1, FRMD4A, ALCAM, ULBP2, ZBED3, TNFSF14, CC2D2B, KIF26B, DEPDC1, ALX3, TBC1D4, RGS16, ZMYM3, ZNF445, KDM6B, TLE4, SELENOI, ZNF425, ADSS1, MSH4, AKR7L, UNC13B, IFT172, TRIP11, DRC5, H4C12, SH3PXD2A, DUSP16, RASA2, MYSM1, ZC3H10, PLEKHA5, TUBGCP3, PHIP, ARHGEF28, SPEF1, TUBB2A, MORC2, ZNF784, SLC5A10, JPH1, MT1X, ASPH, PRAF2, ESF1, USP54, SFXN3, ANKRD37, ELK4, AAMDC, POLRMT, C5orf24, POGK, INCA1, ZNF597, PVRIG, TAF7L, NUTM1, CATSPERH, RBAK-RBAKDN, ZNF66, OCRL, TRMT1L, TM2D3, TONSL, LY6K, SPOCD1, FRAT1, SLX4IP, SLC2A12, AGL, H2BC18, NT5DC4, ZNF761, TPP2, ROBO1, PHYHIP, RBBP8, NRG4, CHRNA5, CENPL, GOLGA4, SLC16A9, CHDH, SMCHD1, NIF3L1, FAN1, CSRP2, FAM13A, CRYBG3, LOC102723553, HRH1, PARS2, SLC22A15, NABP1, RND1, HINFP, CNTNAP1, ADAM11, MSX2, FN1, TBC1D8B, INPP4A, TCEAL9, TDRD5, GP1BA, CFAP45, GIT2, DNAJC10, SHB, ITIH3, EEIG2, ABHD16B, TUT4, SLC30A1, MRM1, NANOS1, DTX3L, ZSWIM6, GPR161, TMEM131, HAPLN3, GTF2IRD2, TFPT, GRHL1, RGS20, ZNF460, PIK3C2A, GPM6B, UGGT2, DHX36, ARHGEF10, EIF5B, KANK2, ARFGEF1, ASXL2, UBR3, SKIDA1, ABCB10, CALB2, PLA2G6, LOC128125814, ZHX3, MAGI1, SERPINI1, H2BC12, FER1L6, PCLO, DNAJC13, ZNF473, SENP7, GPAM, AKAP11, RAVER2, THADA, CDKN1C, ARHGAP12, SPRN, POLR1B, MAP7D3, RAD21, CFAP97, SYNE2, FAM111B, SLC18A2, IDI1, KIAA1614, ERN1, ZFAND2A, TXNRD3, TASOR2, PIP4K2B, MAFF, ALG10B, CCDC120, PEX11B, HSPA1B, CCP110, SNX31, ZDHHC11, TUBGCP4, IPO8, XYLB, SS18L1, FAM107B, U2AF1L4, TRPM7, SERPINH1, TMEFF1, DIDO1, CTC1, ZNF846, YY2, GPR137B, ADAMTS18, SIN3A, TEF, AKAP3, MECOM, RMI1, CARMIL1, CMTM4, MMP25, SYK, PHKG1, GNA13, DHDH, MARCHF3, NLRC4, DCAF4L1, CENPF, PRKX, MLLT6, ZDHHC23, PLCH1, SNX3, TNFSF9, RASD1, SULT1A3, SPRED3, UTP25, ZNF175, PAQR8, FOSB, DENND4C, CBL, STAT5B, ZNF674, ACTA1, RBL1, IFIT3, MT-ND2, C21orf58, DHFR2, IRAK3, TRIML2, LRRC37A, SREK1, CFAP43, NAV2, ZNF10, BBS9, PSIP1, SLC25A24, ENTPD4, SPSB1, ANKFY1, BLTP3A, IL20RA, LOC127898562, SACS, AMOTL1, REC8, GVQW3, EIF4A2, ATOSB, ITGAV, CATSPER2, PLD1, SYT15, CEBPB, BTN1A1, SLC7A2, NEMP1, UGGT1, TPK1, CRYAB, NUDT6, ANKRD44, RNFT2, MAP3K21, CDCA7, KTN1, DYNC1H1, SLC35E2B, NEU3, DDIT4, NCKAP1, LOXL2, FBXO42, PHF12, INHBA, HUWE1, TNFAIP3, PDGFRL, TSEN15, TARS2, ZNF350, ZFP14, CREBRF, SLC2A11, ZNF77, TRIB3, SMAD7, DENND4A, ZSCAN5A, ZNF468, F2R, MT1E, GPHRA, ESRRB, IER2, KRCC1, ASAP2, VAMP1, SMG1, ASAH2, ODAD1, DNA2, CREB3L4, PKD1L1, HIVEP1, DNAJB2, DCAF10, ZNF404, SLC24A1, PMEPA1, CYFIP2, SLC25A53, LNPK, MFN1, CDK5RAP2, NPB, TSSK4, AKAP5, SMARCC2, XPO1, LRCH1, MTMR7, MUC5AC, TFAP2C, ZNF69, FAM86B1, LRCH3, RDH10, AKAP9, MYLIP, ZNF292, DGAT2, NEK5, RBP7, PLA2G12B, ANKRD12, SLF2, ITPR3, SLC7A11, CSRNP2, MTAP, DMXL2, MTRF1, BEST3, RHBDF2, SFT2D2, ZNF563, TTPAL, TICAM2, NR4A1, LOC127933115, DNAH10, PTOV1, NR4A3, CHST12, CHD4, NXT2, FAM161A, CPEB2, DNAJA1, PMAIP1, PUS7L, RANBP6, RALGAPB, BDNF, FAM117B, PKP4, RTL10, HSPE1, ALDH1B1, CREBZF, CDKN2C, USP48, SHBG, WAS, LRBA, ZNF185, CCDC71, ESRP2, ZNF16, DCLRE1A, ATR, GOLPH3L, DOCK11, COL7A1, RHEBL1, DENND11, MOBP, ULBP3, P3R3URF-PIK3R3, SPRY2, DRC1, TPR, DNAAF8, BPTF, MINK1, ASNS, MSH2, YPEL5, CEP126, RALGPS2, USP9X, RASA4B, PALM, SSH1, IFT80, LOC728743, PTPRG, KNL1, ZSWIM1, AMN, UBC, IRS1, MYO9A, AMER1, ULBP1, NRBP2, BBS10, BLM, TCHP, PLEC, MYH14, H2BC21, CLCN3, CENPI, SLC26A4, PDS5B, H1-4, NR4A2, SLC25A40, CIPC, H2BC5, SLC27A2, FEZ1, PSMD5, KIAA1671, SLC13A4, RGL4, H2AC8, E2F8, VPS13B, APH1B, AP4B1, METTL8, KIF14, SLC44A1, CFAP96, SUGP2, DGCR2, GOLGA6D, DUOX1, CLASP2, ADPRM, GYS2, TMEM200B, CFAP184, POLI, BLTP1, TMTC3, ZFP62, NLRP3, SCLT1, PHF3, ZNF697, QSER1, MCF2L, FAR1, ADM, ZMYND15, GNG5, PRMT6, NUTM2D, NBPF15, IQGAP1, RIF1, CDK6, CAVIN4, NFKBIL1, IFT81, TNS2, FANCM, KLHL25, VPS37D, PNRC1, RP1L1, SLC2A3, CDON, AARS2, ZNF653, CD83, C3orf62, UMPS, C10orf95, CYP4V2, ARID5B, KIDINS220, LOC400499, CLCF1, RNF146, ZNF114, STK40, CEP250, MICB, ROCK2, CLTCL1, EFNB2, ANKS4B, C18orf54, ATRN, DLL1, GADD45G, BRCA2, GLDC, PTPN3, MEIG1, PITX2, CHD1, TM4SF1, MAVS, TSHZ1, TCAF1, ESPL1, FHIP1B, LRP1, COXFA4L2, RFPL2, KPNA3, C1S, FNBP1, PPM1L, ZCWPW2, KRABD5, GPBP1, DYRK2, ZFYVE16, ERFL, SASS6, ADAMTSL4, ICMT, TASOR, SLK, FIGNL1, PDE7A, RHOT1, TENT5C, DDIT3, KIF20B, RTL6, CMYA5, SLC61A1, PGF, TBC1D5, NFIC, FBXL5, GXYLT1, SMYD4, SEC23IP, RPAP2, DPY19L1, CA2, STON2, AKT2, NYAP1, RASA4, TUBGCP6, LGI2, UBR5, SIK1, LARP1, XKR6, SPTBN4, VKORC1L1, ZNF568, C17orf67, PKNOX1, POLR3B, CCDC170, DNAJB9, DHRS1, PGAP1, PRR14L, RASSF1, ZBTB44, GATA6, BTBD7, PREPL, DOCK8, PIANP, ZNF514, CACNB3, NCOA2, ERGIC2, GAS2L3, SKIC3, EIF1, RUNX2, NOL11, SCD, UTRN, LEO1, RGS4, FLNC, SLCO4A1, LRP8, SCG5, HERC3, PCDHB14, ANKRD1, SOCS3, ZC3H12B, PTCD3, TANGO6, LAMB1, MAGIX, RRP1B, LEMD1, STXBP5, MYOF, NOCT, VPS13D, HP, TRNT1, BMAL2

Column: 41420_2025_2899_MOESM3_ESM.xlsx-Sheet3-Autophagy-related_genes
Genes (213): CAMKK2, VPS18, VPS39, PIK3C2B, TFEB, RB1CC1, ATG12, PIK3CD, PRKAG3, PRKACB, GNAI3, PIK3C2G, STX17, CREB3L3, NGFR, TBK1, MAPK9, SLC1A5, MAP2K2, TP53, PPP2R3A, UVRAG, TNFRSF1B, MYD88, SQSTM1, RPTOR, MAPK8, INS, PIK3R3, ATG4B, LAMP2, CREB1, PPP2R5C, PIK3CA, PPP2R2B, PPP2R5A, EIF2AK3, FGF2, FOS, TICAM1, PRKAR2B, PIK3R6, MAPK3, VPS16, MAP1LC3A, CREBBP, PIK3CB, H2BW2, GNB1L, SLC7A5, MYC, MAP1LC3C, CREB5, TRAF6, AKT1, PPP3CB, PDGFB, ATF4, PPP3CC, ATG7, EPG5, NFKB2, VPS11, PRKAG1, BECN1, VAMP8, PIK3CG, AKT2, CREB3, AKT1S1, ATG3, PRKCQ, FUNDC1, MAP2K1, PPP2CA, MLST8, WIPI1, TSC1, FOXO1, PRKACA, PIK3R1, CREB3L1, PPM1J, PRKAG2, RAG2, PPM1D, TGFA, RIPK2, JUN, ATF2, ATG10, SLC3A2, SESN1, PPP2R5B, ATG9A, CREB3L2, PRKAR2A, NFKB1, PPP2R2C, GSK3A, E2F1, IGF1, RIPK1, WIPI2, PRKAB1, TSC2, PPP2CB, ATG2B, PPP2R5E, KAT5, PRKAR1B, HIF1A, EGF, PPP2R1A, GABARAPL2, PRKACG, SIRT1, VPS33A, ARNT, DAPK2, CAMP, ATR, VEGFA, GSK3B, ULK1, BCL2, PLEKHM1, BAD, PRKAR1A, MAPK14, ATG16L1, MAPK1, PPP2R5D, PPP3CA, DDIT3, DRAM1, INSR, IRS1, IRS2, RALB, MAPK12, RAB7A, RALA, BMP6, TGFB2, ATG9B, ARL8B, ATG5, GABARAP, MAP1LC3B, HGF, GABARAPL1, AKT3, AMBRA1, MAP2K7, GORASP2, SNAP29, TNFRSF1A, RAF1, ATM, PPM1L, TGFB1, ATG101, FOXO3, RAG1, BNIP3, GCGR, LAMP1, PPP3R2, PTEN, PIK3C3, STK11, MAP2K4, CDKN1B, PIK3C2A, CREB3L4, PPP2R2A, RAB7B, CHP1, ATG14, PPP2R3B, CALML5, NRBF2, PRKAB2, PPP3R1, PTPA, ATG2A, OPTN, PPP2R1B, PRKAA1, RGS19, TRAF3, VPS33B, ERN1, MAPK10, TLR4, PIK3R5, PIK3R2, ATG13, MTOR, PRKAA2, VPS41, BIRC6, EIF2A, MAP1LC3B2, TNFRSF11B, PPP2R2D, PIK3R4, TNF, PI4K2A, NOD2, DAPK1, DAPK3
